Source: Rummagene, which extracts columns of genes from supplementary tables. Genes are given as human symbols even where the study used another organism, and not in the table's order.

Genes (215): NFKBIZ, C1orf21, ETV7, CXCL5, MX2, MRPL23, LY6K, EPSTI1, NLRC5, GJB1, FST, BTC, C4BPA, LRG1, TF, KIF20B, CPLX2, ZNF92, TLR3, TSPAN7, MZT2B, TCIM, SINHCAF, DDX60, CEP170, LIFR, ZNF107, CLEC2B, NICOL1, ACSL5, APBA2, GPR37, IFI44, KCNJ16, CENPE, IFIT1, CACNA1I, CCK, SLC15A3, CETP, TRIM67, PIK3AP1, LIG4, SERPING1, NAALAD2, ADM2, LCN2, IGSF10, KCNIP3, RTN4RL1, CCDC68, AXIN2, IFIH1, GIMAP2, LRCH2, TCHH, CP, TNFSF13B, KPNA5, LHX9, IFI16, IL6, KCNJ2, FBXL16, ZBP1, ZNF267, MGAT5B, MMP2, SAMD9, GBP1, ZNF260, NR0B1, SLC25A6, RAET1L, MLLT6, ARL4C, C3, IFIT3, SAMD9L, IFNB1, CCL2, EIF3CL, IFI44L, TNFSF10, SIDT1, GBP5, LPAR6, LENG8, VPS13A, LBP, NCCRP1, JAK2, SERPINI1, OAS2, IFNL3, LYPD5, APOL6, GFUS, SSTR2, TRIM22, KBTBD8, IFNE, CXCL8, AKAP9, CEP162, FLRT3, GBP4, LIPG, SACS, UBA7, RTP4, CCL20, KDM7A, AASS, CFH, PDZD2, SMTNL1, PLEKHA4, APOL1, SLCO1B1, CASP4, TNFSF14, MX1, RASGRP3, C11orf86, ASPM, CLDN3, APOL3, KCNF1, FGG, FGB, IL15RA, GBP3, PARP14, ERAP2, CXCL11, HDX, TCAF2, ARAP2, NTS, BMP7, SECTM1, IFNL2, IFIT2, NTRK3, IDO1, APOL2, STARD4, EGR1, IFITM1, PCK2, BST2, ANKRD12, FAS, IL18R1, BRCA2, CXCL10, TENT5C, CHGB, SLC7A2, ID4, ARL14, GUCY1A2, HAPLN3, FGL1, BOC, PLAAT2, SERPINA1, ICAM1, ZNF721, PLSCR4, EPHB3, INSIG1, CX3CL1, NPBWR1, RARRES1, ITGB8, PADI3, PKD1L2, CES1, MSMO1, CMPK2, LFNG, MUC1, CD274, CEMIP, SYTL1, CEACAM1, CHSY3, TFF1, XAF1, DDX60L, NOMO1, BATF2, CASP1, IFNL1, BLZF1, CCDC194, RSAD2, SOCS1, ACKR3, FGA, LAMP3, ACACA, DHX58, SYNDIG1, P2RX6, GBP2, IRF8, MORC3, CXCL2, DNTTIP2, WASHC4, KCNT2, IL12A
Column: 705_2025_6369_MOESM1_ESM.xlsx-PRV_vs_PRV_MCFG_1C-The_mechanism_of_Micafungin_to_Pteropine_orthoreovirus_infection_in_human_cell_line

Genes (215): ZNF107, MLLT6, TRIM22, TNFSF14, IFIH1, FGA, LIFR, RTP4, TF, ARL4C, KCNT2, APOL2, KCNJ16, GJB1, FAS, CHSY3, TCIM, LFNG, TLR3, CENPE, CLDN3, APOL6, MX2, MGAT5B, SYTL1, FGL1, UBA7, NPBWR1, CEP170, IL6, FBXL16, TNFSF13B, CX3CL1, APBA2, ITGB8, TSPAN7, EPSTI1, SLC7A2, CCDC194, IFNL3, LIG4, BLZF1, KPNA5, KDM7A, TCHH, TRIM67, RTN4RL1, GUCY1A2, GBP2, SLC25A6, RAET1L, DNTTIP2, GBP5, SSTR2, NTRK3, CEP162, IFNB1, RARRES1, IFIT2, SAMD9, RSAD2, FST, MUC1, SERPINA1, CCDC68, CMPK2, XAF1, DDX60, NTS, CCK, TCAF2, C11orf86, AKAP9, SLC15A3, LY6K, CFH, CXCL5, CXCL10, SERPINI1, ZNF92, PADI3, CD274, INSIG1, SYNDIG1, IRF8, PLEKHA4, ZNF117, KCNF1, GIMAP2, C1orf21, IFNL2, NCCRP1, CXCL11, IL12A, CEMIP, MX1, CCL2, LHX9, LPAR6, MORC3, LBP, C4BPA, ACKR3, ICAM1, CXCL2, FGG, AASS, IGSF10, DDX60L, MRPL23, PARP14, CEACAM1, GPR37, C3, MZT2B, SIDT1, IL15RA, ASPM, IFI44, PLSCR4, BTC, SMTNL1, LENG8, LCN2, MSMO1, KBTBD8, STARD4, SINHCAF, TNFSF10, CLEC2B, KCNJ2, TFF1, PKD1L2, NR0B1, CASP1, OAS2, ARAP2, LIPG, ACSL5, EIF3CL, SAMD9L, ANKRD12, CCL20, IFITM1, SECTM1, CHGB, ID4, ADM2, DHX58, NICOL1, PIK3AP1, ZNF267, LRG1, GBP1, BOC, HDX, HAPLN3, PCK2, IFNL1, MMP2, VPS13A, IFI16, LRCH2, WASHC4, KIF20B, LAMP3, RASGRP3, IL18R1, SERPING1, BMP7, GBP4, LYPD5, PDZD2, P2RX6, ERAP2, EGR1, FGB, ACACA, TENT5C, IDO1, CETP, CXCL8, BST2, EPHB3, ZNF721, BRCA2, ZBP1, IFIT1, FLRT3, NOMO1, CASP4, NAALAD2, APOL1, KCNIP3, BATF2, JAK2, SACS, IFNE, GFUS, CP, SOCS1, ETV7, ZNF260, IFIT3, AXIN2, NFKBIZ, CACNA1I, CES1, SLCO1B1, CPLX2, IFI44L, NLRC5, PLAAT2, APOL3, GBP3
Column: 705_2025_6369_MOESM1_ESM.xlsx-PRV_vs_PRV_MCFG_1C-Unnamed_7

Genes (162): NTRK3, CCL2, MZT2B, VPS13A, GBP2, MLLT6, TNFSF13B, PIK3AP1, LY6K, CEMIP, TNFSF14, CHSY3, C11orf86, ZNF260, KBTBD8, GUCY1A2, BMP7, CASP4, ARAP2, MUC1, APOL6, SYTL1, DDX60, SACS, ID4, NFKBIZ, LBP, MORC3, PDZD2, APOL2, PCK2, ACKR3, LYPD5, TENT5C, C3, CP, ARL4C, NTS, BTC, TCAF2, TF, KCNJ16, CEP170, CEACAM1, APOL1, CXCL5, BLZF1, NOMO1, TCIM, NPBWR1, RTN4RL1, ICAM1, MRPL23, ZNF267, PKD1L2, CHGB, RARRES1, ZNF721, SECTM1, CENPE, ITGB8, FGL1, SLCO1B1, PADI3, LENG8, WASHC4, CCL20, LCN2, TCHH, IGSF10, GFUS, SLC7A2, IL6, ACSL5, FGG, SINHCAF, CEP162, KCNT2, CLDN3, ANKRD12, TLR3, IFNE, ACACA, EPHB3, TSPAN7, SERPINI1, CASP1, NAALAD2, SERPINA1, IL18R1, C1orf21, LIFR, CPLX2, AASS, INSIG1, EIF3CL, TFF1, PARP14, LIPG, HAPLN3, APBA2, C4BPA, MMP2, LPAR6, P2RX6, FBXL16, BRCA2, FGB, JAK2, NICOL1, AKAP9, CCDC68, IRF8, TRIM67, DNTTIP2, BOC, CLEC2B, KIF20B, SYNDIG1, CCK, MGAT5B, MSMO1, CX3CL1, CES1, GPR37, AXIN2, SLC25A6, HDX, KCNIP3, ASPM, IFI16, IL15RA, FLRT3, KPNA5, GBP3, NR0B1, ADM2, EGR1, KCNJ2, DDX60L, CXCL2, STARD4, CACNA1I, CXCL8, ZNF92, KDM7A, ERAP2, LFNG, LRCH2, LRG1, FST, IL12A, ZNF107, LHX9, GJB1, KCNF1, FAS, ARL14, CFH, SSTR2, PLSCR4, LIG4
Column: 705_2025_6369_MOESM1_ESM.xlsx-PRV_vs_PRV_MCFG_only_1D-The_mechanism_of_Micafungin_to_Pteropine_orthoreovirus_infection_in_human_cell_line

Genes (162): HAPLN3, TNFSF13B, NICOL1, TNFSF14, SACS, TCHH, FLRT3, FGG, TLR3, NTS, ZNF92, ZNF117, EPHB3, NR0B1, MUC1, ACSL5, GUCY1A2, LBP, KCNT2, GFUS, CASP1, CHSY3, IL12A, GJB1, BMP7, TCAF2, NFKBIZ, KCNF1, IL18R1, RTN4RL1, CEP170, APBA2, NAALAD2, CCL20, PDZD2, BLZF1, CLEC2B, CEACAM1, ID4, ITGB8, MORC3, KBTBD8, MSMO1, MZT2B, PLSCR4, LIFR, CP, LFNG, APOL6, LRG1, TCIM, DDX60L, PKD1L2, ZNF107, LIG4, PADI3, IGSF10, SLC25A6, NPBWR1, MGAT5B, ACACA, C1orf21, CEP162, CFH, P2RX6, FGL1, KCNIP3, CHGB, IL6, CXCL5, LYPD5, GBP2, C4BPA, JAK2, WASHC4, AKAP9, LRCH2, CLDN3, ZNF267, CES1, CXCL2, CCL2, LHX9, LENG8, LIPG, DNTTIP2, KPNA5, HDX, BTC, EGR1, LY6K, IRF8, RARRES1, APOL1, APOL2, ANKRD12, BOC, KCNJ2, KDM7A, VPS13A, SYTL1, ARAP2, TFF1, SLCO1B1, TF, TRIM67, ZNF721, NTRK3, DDX60, KIF20B, ACKR3, EIF3CL, SERPINA1, ASPM, CENPE, CPLX2, MRPL23, CACNA1I, ICAM1, TSPAN7, MLLT6, PCK2, CCDC68, SECTM1, SSTR2, IFI16, AXIN2, ADM2, PARP14, PIK3AP1, LCN2, FGB, GBP3, FBXL16, CEMIP, ERAP2, FAS, SINHCAF, C3, CX3CL1, IL15RA, FST, INSIG1, IFNE, SYNDIG1, ARL4C, TENT5C, NOMO1, C11orf86, ZNF260, GPR37, CXCL8, AASS, CCK, STARD4, KCNJ16, LPAR6, SLC7A2, CASP4, MMP2, BRCA2, SERPINI1
Column: 705_2025_6369_MOESM1_ESM.xlsx-PRV_vs_PRV_MCFG_only_1D-Unnamed_7

Paper: PMC12378174
